Gene lists read by software from the paper's tables and supplementary files (Rummagene). Names were converted to human gene symbols, whatever the organism studied; row order is not kept.

Genes (6): TAS2R39, TAS2R16, TAS2R14, TAS2R46, TAS2R38, TAS2R43
Column: bjz044_suppl_supplementary_table.docx-1-TAS2R10
Caption: TAS2R10, TAS2R14, TAS2R16, TAS2R38 (both PAV and AVI variants), TAS2R39, TAS2R43, and TAS2R46 (see **Supplementary Table 1**)  Click here for additional data file

Genes (6): TAS2R8, TAS2R16, TAS2R10, TAS2R46, TAS2R43, TAS2R14
Column: bjz044.nxml--Receptor
Caption: doses confirming that the receptor responses that were observed are bitter receptor specific. In **Table 2**  Difference in sensitivity for the receptor/agonist combinations with either Twitch2B or YC3.6 sensor transfected at DNA concentration of 8 ng/µLTAS2R8TAS2R10TAS2R14TAS2R16TAS2R38 PAVTAS2R43TAS2R46

Paper: PMC7357244
